Source: Rummagene, which extracts columns of genes from supplementary tables. Genes are given as human symbols even where the study used another organism, and not in the table's order.

Genes (6): SLC39A4 STIM1 MAGT1 ORAI1 LRRC8A SLC30A2
Column: v1.xml-Table_2-Gene

Paper: PMC6004246
